Paper: PMC11053134 (part 2 of 2)
Gene lists read by software from the paper's tables and supplementary files (Rummagene). Names were converted to human gene symbols, whatever the organism studied; row order is not kept.

Column: 41598_2024_59747_MOESM5_ESM.xlsx-Sheet1-SNP_gene_IDs
Genes (1933): PLCG1, MYO10, DHX36, PTPN3, ASCC2, UBE2Q2, IFIH1, TPRN, TRIP12, DIP2C, TMED5, KIF1C, STK11, ZMAT5, MADD, RARB, UNC5C, MAP2K5, SPATA7, MED9, CHAF1B, CCNT1, UMOD, CHRNA4, KCNJ11, CTRL, SERPINH1, MC1R, HOXC4, STAG1, RBM47, THEMIS2, NCALD, CACNG4, NINJ2, SPEN, PDE1A, SLC28A1, FAM53B, CACNB1, GSTA1, FAM47E-STBD1, BAZ1A, HSPB9, TLCD3B, PTPRN, NPIPB8, LAT, RANBP10, RAB8B, CILP2, SCAF8, SLC22A2, RGMB, NRF1, KIAA0319, UNCX, ZNF778, NOS3, RHPN2, DOP1B, THAP8, LEMD1, XPNPEP1, GSTA2, SLC41A1, PAPOLG, TRA2B, HORMAD2, TEDC2, CDH1, PPM1J, ELAPOR1, MYEOV, AFG2B, SLC4A10, IPO7, DPAGT1, CTNND1, FBXL20, USP10, SRR, TAOK2, RNF2, SLC30A4, IMP3, CLCNKB, SLC14A2, TBX6, STAT3, TBC1D8, TTN, TMEM69, ARSA, CAPZA1, COPS3, MST1, FKBP7, STX6, ABCC10, ACP1, DNASE2, LMAN2, PTGFRN, EPAS1, CAMK2G, NEMF, CASR, GPN2, AGPS, CHCHD4, AHR, CAVIN4, CFL2, GALK2, PALS1, CCNYL1, HSPB7, MRTFA, ZNF385C, DCDC2, ZNF512B, PIK3R2, JUND, CNTN2, MSL2, HEG1, SH3GL1, INO80E, DNAJC13, POLDIP3, ATXN1L, LAMC1, KLF3, WDR73, ZNF320, SIGIRR, GALNT11, EIF3C, OR52B6, WWP1, MAP3K13, MPPED2, KDM1A, DCAF4, HNF4G, UQCR10, SULT1A2, HSPA4, OXSR1, UBE2L6, AMZ1, NINJ1, NCAN, RSPH9, ADGRE5, CGNL1, STX10, PSMD3, FAM162A, SH2B1, NR2E1, EPB41L4B, NUTF2, SCO2, GPRIN3, DSCC1, TECPR2, PNKD, SLC16A8, PSKH1, RAB26, IGSF3, MOBP, CA13, WNK2, ATG5, TRIM37, NR1H3, NADK, ZFP30, FBXO41, WIF1, PPP2R1B, RBM38, CA1, SNORC, FGFRL1, COPZ2, CCDC141, GLI2, CST6, SNX6, PCGF3, KCNQ2, TMX2, CBLB, MGAT5, STAT5B, IKZF1, RTN4RL1, ATP2A1, PBLD, SPMIP11, ITGB7, KIF5A, ESRP2, SMIM29, PLEKHA7, DAG1, RIN3, EIF6, EBF4, GRIP1, CKB, OTP, CCDC158, CPNE3, MYOF, HTRA1, FRYL, TOP1, ABLIM1, ETFA, IGDCC3, ANKRD27, SMARCD3, DDX19B, MYBPHL, LAYN, PTK6, LAMC3, RGS12, DPP4, GTF2E2, CCDC18, POLR1D, NIPSNAP2, ITGAL, ANKFN1, FIBP, HTT, MLX, CHMP1A, ART3, WDR72, MAU2, NPHS1, DHX38, SLC8A1, PTPN11, CACNG2, SLC6A13, USP38, EEF1AKMT4-ECE2, IL17RD, INTS14, TSPAN14, SCYL1, SETBP1, SHROOM1, RBPMS, KRTCAP2, TUB, PCSK9, HMGA2, TPCN2, UBE2D3, PLEC, INTS8, VPS9D1, CPT2, UIMC1, MBD5, NFKBIE, LTBP3, LIPF, IL12RB1, COL4A2, ASAH2, CLNK, SOX6, RAB3GAP1, AAMP, USP33, PACS1, NFATC1, COL2A1, SCAMP3, PIGZ, ARHGAP45, RAD51C, IZUMO1, SQOR, KCNG4, ALG9, SERPING1, ADAMTSL4, KCTD7, OR10AD1, C3orf62, ASH1L, B9D1, KCNS3, HSPA8, FYB1, IL23R, MINK1, COX7A1, PGAP3, CDK5RAP3, IGF2BP2, RDH12, ZRANB1, SCFD2, EZH1, CLMP, MAST3, L3MBTL3, ATOH7, CA2, HEATR5A, PIAS4, MICALL1, ENPP3, ZPBP2, CYP2W1, PSMA4, SP1, DGCR2, MSANTD1, RASGRF1, DENND4A, FBXO22, SPHK2, TIE1, CHD6, ARFGAP2, NUDC, LPA, GIPC2, CFL1, CD28, WEE1, FRMD4B, PAQR9, ANXA11, MRPL33, GLUD1, DNAJC12, FGF6, UAP1L1, HOMER1, RPA2, LACTBL1, KIF11, CAMKV, IFITM10, LDLRAD4, USP35, PICK1, DUOXA1, SUGP1, DHX58, TRIOBP, OCIAD1, LACTB, TFPI, DYM, IGF2R, BTG4, ZBTB32, CREB1, ATAD5, ABLIM3, SOCS2, HORMAD1, SREBF1, TMBIM6, KCTD1, UBQLNL, NEB, CCDC63, TEFM, RPH3A, ZNF839, TMCC1, POU2AF2, PROCR, NFATC3, FAAP20, MED23, NRG4, MAT1A, INHBE, CR2, PLAU, BCAT2, SEZ6L2, ETNPPL, TPPP, MAS1, OSBPL7, TERF2, SMG8, MEFV, PRMT7, NFATC2IP, VPS18, BBS9, C20orf141, IL36R, CELA2B, DDX23, CENPT, SMARCAD1, DARS1, MEIS1, YIPF1, GRHL2, SP6, NMB, MAPRE2, IRF5, CDH3, MAN1B1, INAVA, SZT2, TBX21, LRP2, TRIB1, ACYP2, WDR20, ABCA8, RUFY2, NIBAN2, CLN3, GRK6, PIP5KL1, DDI2, TAF13, TMEM163, TOM1L2, ACVR1B, WNT6, PARG, GDPD3, TARS2, ANKRD9, RGS14, RAB5A, ALG8, CYP27A1, SHH, NUCLEOLIN, ATP13A1, MANBA, CREBBP, MUC1, MYPN, FANCA, CSF1, DUOX2, TSHR, LHPP, ATRNL1, MR1, PLCH2, RABEP1, SIM2, ZFHX3, MED19, LAMC2, TTC6, NACC1, PRKAG2, SF3B2, CISD2, NPEPPS, CERS2, MRPL37, BMPR1B, RPL19, OR4A16, MAST2, PPM1E, C1orf21, PSMB4, SLC7A13, PLEKHH1, SETDB1, CDK12, GSS, SFXN2, RBM25, DGAT2, ARG1, CSF3, FKBP9, MSRB3, PLCD3, FBXO36, SH2B3, ANKRD6, PPM1G, SPSB3, TNS1, CCNE2, ZDHHC11B, SKIC8, AMIGO1, SLC7A5, SPNS1, PIDD1, NSD1, HMGCLL1, CCNT2, SLC9A2, GUSB, MAEA, HNF1A, PDE7B, OR4C11, ACVR2A, IL18R1, C9, EFNA3, TESK2, SPATA33, NCAPH2, FMNL1, SBF2, HGFAC, MIER1, DLL4, ADK, OASL, RNLS, RAB5C, NCOA7, IER2, HSD17B14, ZNF713, SUFU, ANO1, SHANK2, PRKCE, TM4SF5, C15orf40, IQANK1, SCN11A, ZNF396, E2F5, DCST2, BAX, EIF3CL, ARFRP1, CHD7, C1orf35, TRNP1, VWA5B2, COL8A1, CDKL1, ZNF641, RBM6, HMCN2, CYP26C1, EIF1AD, ORC4, TM6SF2, CDK9, ARRB2, OBSL1, SPINT1, EPN2, TSNAXIP1, TRIM25, SAPCD2, MACROD2, TCF25, IPPK, TNPO3, TMEM229B, SPSB4, TYRO3, ADRM1, XPC, ARMC9, NDST2, C1QTNF4, CXCR4, MMACHC, HOXD11, NMT2, LARP4B, CYP17A1, XPNPEP3, SCN8A, IFT172, SLC30A10, RAD51AP1, POU2AF1, SLC52A1, GRM4, FGF5, TMCC2, TRIM11, PEMT, RAB29, NARS2, CUEDC2, VIL1, DRG2, SACK1E, RPRD2, SMG6, STXBP1, IQSEC3, ACTR1A, CDH20, PLEKHA4, GID4, SUPT3H, OR4A15, NMT1, KMT2B, RHBG, FSD2, SLC12A7, SFTPD, FOSL1, FAM131C, DOC2A, ABCA3, SDR9C7, MPV17, POGZ, EFEMP2, CX3CR1, CCDC157, ECM1, COCH, TTBK1, GCDH, TDRD12, DENND6A, MYH7B, ENG, LRP1, MDH2, CMSS1, PDE4C, EFNA1, LUZP1, PSMA5, KCNN3, SYBU, CBX1, XRN1, FAM120AOS, ZNF747, DR1, CNTNAP1, ZC3H14, ZSWIM8, SLC25A22, APH1B, SGMS1, DAPL1, DCST1, CPXM1, GRK4, RPS10-NUDT3, DUOX1, GDF5, PPP1R15A, MYBPC3, TMEM266, GTF3C2, BRAP, SYCE2, SH3TC2, NSMCE2, TH, CKM, WDR1, ZFP3, FAM120A, PIGF, PEX6, LEAP2, RTF1, RBX1, PLA2G15, PLXNB2, EDC4, TNPO2, MTMR3, C2CD2L, PPP2R3A, FARSA, ARID3C, ATP6V0D2, JMY, DCDC1, PNMT, NASP, OGDHL, MFRP, COXFA4L3, ALDH2, OPLAH, GAB1, DAND5, POLR2F, RPS27L, TUFM, SUCLA2, UBASH3B, NCKAP5L, FAM114A1, SGSM2, MYORG, ATP6V1E2, TEX46, VKORC1L1, GPX1, CATIP, SGF29, PM20D1, CSPG4, REL, CALR, UQCC1, ZBTB7B, SWI5, GRIN2D, ADAM15, RSBN1L, DUS2, GIGYF2, POLR2H, DEPTOR, NUP88, UNC119B, DBP, KIAA1614, MCPH1, SECISBP2L, DPEP3, HIC1, PIGU, SMAD7, DNAJC5, PELP1, RTN4RL2, THOC5, ALKAL2, SYN2, CD86, SPATA2L, SULT1A1, ESS2, CASZ1, SLMAP, RCOR3, FAP, FBXO40, PDLIM2, UROC1, LYLDT1, GLTPD2, SART1, LNX1, EP300, DYRK3, EIF4G1, ZCCHC14, DDB2, SRP54, PRDM8, KALRN, MYMK, NDUFA13, CLCNKA, HGS, PGPEP1L, IL27, KCTD13, NT5C2, BCAS3, SLC35D1, IGF1R, GPLD1, PACSIN3, CPEB1, LSM3, P2RX7, PSMD6, UQCRQ, TMEM175, SELENOH, CCDC73, CSTPP1, DGKQ, FAM227B, WDR25, RILPL1, AGBL2, MPV17L2, CHRNE, CIMIP6, KANSL2, USP2, CHAC1, ESPL1, MCL1, SUGP2, CASP9, LDB3, BCAS1, CELSR2, ZYG11A, APOE, THPO, STON2, DPP7, PTPN21, TSPAN32, RCOR1, TMPRSS5, CASKIN1, BSN, SLC19A1, TJAP1, ZEB2, LAMB2, ARL3, MOK, ELL, TANC1, GATM, BRD3, NUDCD1, ALDOA, SPATA31H1, DBNDD1, B4GALNT1, GLIS1, ODR4, SLC30A3, IL12RB2, GMEB1, CNNM2, PHTF2, CACNA1S, PSD4, IQCN, DENND3, ABCC8, BMPR1A, PLXDC1, PALM2AKAP2, WNT3A, NDUFAF6, SPEG, SLC7A9, MED4, INA, CYB561D1, MGMT, LHFPL2, HTR1D, PSMA6, COPS2, KPNA3, CCT7, OR5D3, YWHAG, ATP5MC2, RTN4, MYO15A, TMEM60, MAP3K10, PPP1R1B, LTK, ALPK3, SEPTIN14, ATP6V0A1, NRSN1, ZGPAT, IFI30, SGSM3, MSMB, HPGDS, KDM5A, ZZZ3, HELZ2, WNT7A, PSENEN, FOXO3, RAD51B, ACP2, ZYG11B, ANXA9, ATP8B4, INHBC, SLC15A2, RHOA, PLIN4, BTBD1, ASCC3, MAP3K12, CHCHD2, MRPS18A, PPARG, FAAP24, PSD, SLC9A9, FLNB, COL14A1, TMEM200C, APOL2, ADAMTSL3, EBAG9, PDLIM5, NRAS, PLEKHG4B, PPP2R3C, GPBP1L1, TCTA, CCDC136, RUFY4, STYXL1, BANP, KLF12, MCM6, ADAP2, FAM20A, CREG2, TBC1D10B, CTLA4, DEGS2, PLA2G6, GCLM, TRAF7, DLG1, TET3, HCLS1, GOLGB1, ETS1, ZNF875, HNRNPA1L3, MAP4K5, ALDH1L1, PDILT, HEXIM1, PRR15L, SPMIP6, SWAP70, SHROOM3, INVS, AP1G1, GBF1, UBAP2, HOXC12, SCAPER, TBC1D10A, TRIM54, ACOT2, MECOM, PRODH2, SHMT2, SENP1, FNDC4, CHRNA3, PLCB1, SLC24A1, A1CF, TRAFD1, CUX2, ARSG, TRUB1, FAM13A, RMDN3, SH2D3C, YPEL2, DDX1, ASL, SUSD3, ZHX3, MLEC, CA5A, KLHDC8B, THADA, CD34, KAZN, MORN1, ADCY9, TFCP2L1, AAGAB, TRAF3, TRHR, PDSS2, MIDEAS, STAT6, HOXD3, MXI1, PKD1, TNNT3, MELTF, EHBP1L1, SNRNP48, ZNF333, CHLSN, IP6K1, RNF123, RASA2, PACSIN2, SKI, RERG, PIGR, RAI1, CORO1A, TAL1, HIP1, TTC16, NMNAT2, ACVRL1, CNIH2, FIP1L1, GSDMA, C16orf90, PIGH, SH2B2, ZNF512, CENPE, GK5, DAB2, SLC35G2, PXYLP1, TGM3, DNAI4, PROSER3, PAK2, FOXP2, SMYD2, NIBAN1, HDGFL2, NAT8, OSBPL2, PSMD1, KAT2A, SCARB2, MON1A, MOV10, CENPW, ARF4, CARD8, PTPRO, SLC60A1, C17orf58, FGF21, LYL1, SLC47A1, IPCEF1, SPATS2, GMIP, GATAD2A, SLC45A4, EIF2B4, NUCKS1, AFF4, CNTFR, CLP1, HOMER2, SLC1A7, MUTYH, CYSRT1, TMEM167B, DHPS, TRMT11, ILDR1, DOK7, FCAMR, NDUFS3, EFHD1, SEMA6C, FERRY3, PPARGC1A, RHOC, NF1, DNAL1, DACH1, RETREG3, GSTM2, PRRC2C, SNX11, FBLIM1, GPATCH1, RPAIN, PPP6R2, ZCCHC10, PPP3CC, HAPLN4, SMAD3, OPN4, LRP8, BCL11A, STK36, CMTR2, CPA5, CHAT, PDE8B, GABPB2, SCN5A, MTX2, TMEM120A, MRS2, FDPS, KCNJ4, DGKH, CYP20A1, PPP1R13B, HCN3, TMEM184B, RNF135, CABLES2, SLC25A45, SLC4A1AP, UBE2R2, AVL9, ATXN2L, BPTF, PRR30, MARCHF3, CCDC137, FAM177A1, UGT8, COL25A1, GNAS, SPTBN4, CHRNA5, SPG7, IGF2, EEF1AKMT2, MNT, MPND, DRC12, TRAIP, PRDM7, USP3, ARHGAP18, PFKFB2, NRBP1, NDRG1, SUN1, KNG1, DYDC2, TLR1, SRRM3, DNAH9, CHP1, ASXL2, GAB2, SLC7A6OS, CDC14A, GDPD1, CRISPLD2, SEL1L, NBAS, CSRNP1, RAPH1, LIMA1, CD46, OSM, WDR41, LOC124906010, PCNX3, HCN1, TSPAN10, GFER, SPPL3, PIP5K1B, PEX14, NECTIN2, COMP, FSCN3, CPNE4, HMGA1, NT5C3A, CCT6A, WDR37, RAB3GAP2, PLG, ZP3, MTARC1, DHRS9, OR4C46, DDC, NUDT15, CALU, TAF2, COASY, SLC34A1, PLEKHA3, CTXND2, ST13, SLC7A6, PDPK1, NAA25, USP4, VPS11, PDZK1IP1, PLEKHH3, IHO1, OS9, CHRNB4, ABCA4, TTLL4, ARMC2, SLC39A13, ST7L, TRPC4AP, PRXL2A, CRIP3, SPATA3, SH3YL1, SLC25A17, CACUL1, THSD7B, TMEM254, EPHA2, GIPC1, GPR55, SARS1, SMPD3, TMEM51, MBNL1, KLF1, ANKRD22, THOC7, ZFP90, PAPLN, CNPY3, ERBB4, DCUN1D4, CTCFL, SP2, MXD3, KCNH3, CTSS, CEP128, PTK7, MORC3, XPR1, USP37, TMEM81, TSR1, IDUA, SDHA, CENPF, ZBTB16, ARID5B, MYOC, ATP1A1, CAD, CCT3, MIGA1, CDC42SE1, WBP1L, SORBS1, PDE8A, C1orf141, AFAP1L1, MIPOL1, PDE1C, PRKCZ, AHI1, ATXN7L2, RBFOX2, ZBP1, NTHL1, ABCA7, TMEM116, ZNF318, ZNF383, C3orf49, NUCB2, TEX14, VPS13C, VAMP4, CLDN14, MAZ, WNT9A, QSOX2, XYLB, PRRT2, EXOG, CTIF, NPLOC4, GPN1, LAMA5, HOATZ, THBS3, SULT2B1, CTBP1, TLE7, VPS16, TRIM8, LIPN, NPAS2, E2F3, OBSCN, LRRC66, CAPN12, NFE2L2, BEND3, IREB2, LRRC3C, FUT2, APEH, ARMC6, ALMS1, CYB5R3, CNTD1, DYRK4, MAP3K11, CCAR2, LPIN3, SLC25A10, TNRC6B, GON4L, SNX17, RBBP5, ZNF232, PLEKHM2, OR8S1, BIN3, ARNT, STMN3, BLTP3A, HEY2, TULP2, GCA, LIPH, SIPA1, EXD1, EIF3M, EIF3F, STAMBP, ARHGEF26, SNUPN, RPAP1, ARSB, RRAGD, PPFIA2, UBQLN3, LSP1, TRIM5, ZDHHC18, PITPNC1, NXPH4, EPB41L3, TBX4, CA12, RCC1, SPC25, CWH43, ZNF490, ABCF3, PMFBP1, LALBA, TIAM2, CASP8AP2, ATP1B3, SPIRE2, SORT1, RAD23A, PPP4C, CUX1, TRAF5, PNPLA2, SENP2, RABEP2, MDN1, SPI1, TSPAN9, FGF10, METTL21A, NDUFAF1, NUB1, TPRKB, GP2, USP28, SOWAHA, NRG1, NOTCH1, ILRUN, RPL6, ADAMTS7, DVL3, FUT1, RNF7, DBT, NOB1, ITPKA, MAPK3, TLR10, DPEP1, CALCRL, COLQ, MED1, TSFM, CPNE7, WDR62, TFEB, AMT, TSGA10IP, SKAP2, NMI, MAN2B1, HOXA3, ABI2, NAGLU, FAIM2, PGC, MLC1, DPY19L4, DNTTIP2, PSMC3, CCND3, SLC9A1, PGM5, APOL1, EDEM2, WDR12, ZNF607, IKZF3, ARMS2, PTAFR, PPP1R1C, WIPI1, PACSIN1, RPL13, GADL1, GRB10, NFAT5, SLC25A21, PAPPA, SHC4, IL1R1, AKAP11, VEGFA, NR4A1, IKZF2, EYA4, B4GALNT4, ATR, PCBP2, NIN, PHETA1, CABP1, ZNF276, CEP72, GOLPH3L, PLEK2, FIBCD1, MAMSTR, ENTREP3, WDR83, KPNB1, ZNF101, PTPRA, ZNF793, MAPKAPK2, BCL11B, HOOK2, EXOC3, FNBP4, ADD3, ANTXR2, ACSM2B, AMPD1, CAVIN1, FAM47E, AARS1, CDK10, MARS1, CEMIP, DTNB, ENPP2, SLC28A2, FGFR4, NFKB1, DNM3, TNK2, NCK1, SKA2, MLST8, NCOA6, EPB41L2, MORF4L1, CYTH2, CDK18, TRIM46, FNBP1L, RAB11FIP4, L2HGDH, FLNC, NUPR1, TRMT61A, STAC2, HLA-DRB5, RXRA, IQCB1, U2SURP, MGA, SUMF2, HLCS, CLASP1, COX19, CRTAM, AGBL5, HRG, HEATR4, PCK1, ATP13A3, AKT2, DPP8, TTC8, CNOT9, MYOCOS, SLC22A31, SH2D4B, DAPK3, ATXN7, NF2, CREM, TMEM252, MTIF3, UBE2H, JHY, SMTNL2, ITSN1, PRMT8, PCCB, PKLR, EXOC6, SORL1, RAB11A, NFE2L1, MTX1, HS3ST6, SVIL, ABRAXAS2, CCN3, RREB1, DSTYK, ENO3, PIGV, B4GALNT3, PHKG1, SPATA18, RAPSN, GTPBP4, MTF2, ST6GALNAC4, MYH9, GNAI3, PKN1, ZDHHC5, HELZ, RIF1, SLC22A1, KBTBD2, MAPRE3, MAP3K19, AP3M1, SKAP1, TPM1, AGAP2, SIK2, VWA8, TEAD4, SBNO2, ZNF410, INPP4B, ECI1, PARP10, NHERF2, TSC2, HACD3, ARID1A, NUMB, ASAH2B, ACVR2B, FUBP3, ZFYVE21, SLC26A9, VDR, HBB, ZNF565, CABP7, HOXA11, RAI14, PTPRF, TMEM43, PDCD5, RMDN1, CD2, SLC12A4, MINDY1, PBX4, DPH1, NDOR1, EFHD2, RAB3A, ACSS2, METTL16, IL19, AKAP7, PKHD1, YY1, AK5, ZSCAN30, PIK3C2A, CNGB3, CTSK, MAPKAPK5, ENSA, LHX3, ACBD7, AKR1A1, BICD2, DNAH12, WNT2B, MROH1, PSEN1, COX14, FCMR, ZNF19, ITCH, CCDC71, EHHADH, GSTM5, UVRAG, TMEM198, AP3B2, MYL2, PLD2, TFDP2, PHLPP2, DIS3L2, ARF1, PPFIA3, ZNF142, QSER1, PRKG1, CTSH, NUBPL, IQCH, CAMTA2, ACAD10, NGEF, TMEM219, ERCC6, NCR3LG1, HSP90AA1, ESRP1, SP7, HECTD4, ASIC4, ACSM5, CHD9, NBEAL1, ATP6V0A2, TXNL4B, PDE12, NFIX, CYP4Z1, PKD1L3, ACSM2A, PSMD2, CLK2, IGDCC4, ARL15, LEMD3, ZSCAN2, EVL, PFKM, SS18L1, CUL9, ZNF573, SIM1, EAF2, MAD1L1, ASTN2, BRAT1, ORMDL3, SPTBN1, HK3, NMRK2, CRCP, GCKR, DEF8, SIPA1L3, SLC9B1, ZNF592, TNFSF11, GPR61, DDX55, RTKN2, EPRS1, PHACTR4, A4GALT, DGKG, ANAPC2, PPDPF, ZFYVE1, GTF2A1, PLCD4, MARVELD3, IL18RAP, TMEM239, TUBB3, MITF, IFITM3, C10orf71, AFG1L, AP5B1, SEMA4A, DNER, SLC25A44, PUF60, AOC1, BMP7, KLC1, PDPR, TRAP1, SHLD2, FRMD8, MARK3, RAMP2, VIRMA, C11orf21, UBA7, CTBP2, RYR1, TRIM33, CDHR4, COQ5, SHF, SYPL2, NLRP1, KLHL27, ZFAT, MIX23, WWP2, MAP3K14, BTD, DCAF12, NQO1, BDH2, TCAP, SGIP1, FHAD1, EDEM3, HAGH, NIPSNAP1, SMIM38, SLC9A4, STAT5A, CCDC17, CILP, IL20RB, C8orf58, EEIG1, BAIAP2L2, HERC4, ZC3HC1, NOXO1, HNF4A, KCNK7, SLC9A3, PTMA, PTPN12, ZBTB46, TUBG2, TOMM40, KLHDC7A, ZNF346, MPL, CRADD, PTPN14, DNAJC16, IFT38, CCDC187, LIME1, SLC2A4RG, RAB2A, AMPD3, ABL1, DHODH, RARG, NRN1L, KIF21B, PLS1, VCL, ATXN2, PRICKLE2, ZSCAN32, TACC2, ADCY1, ST3GAL1, CBL, PTPN9, SLC43A1, QRICH1, NEXN, ZDHHC2, MED24, AAAS, SLC9B2, MRM2, POR, ACADS, CTRC, SNCA, UVSSA, SMPDL3B, ZBTB38, SORD, CYP24A1, MST1R, SOS2, BTBD16, OVOL1, AP4S1, TPST1, CR1, OR9Q1, PAX4, CELF1, SND1, CGREF1, ERBB2, ERI1, ARPC2, GAK, KIF26B, PEPD, IST1, CFAP299, LRP4, NPL, HOXD10, ZDHHC11, PRORP, LRRC15, KCNH2, SLC5A6, EBPL, CLEC18A, PSPH, RELA, ETV5, LARP1B, EML6, C19orf47, CEP89, MTCH2, PARD3, RASIP1, NUP160, SYCP1, HINT3, YJEFN3, GPR149, KDF1, ZBTB17, ELFN1, LMNA, ARHGAP29, GMEB2, APOL3, GSDMB, C4BPA, R3HDM2, NUDT19, UCKL1, EBNA1BP2, SEC11A, GFRAL, CHAF1A, SLC22A3, POFUT4, SACK1C, BCAR3, INS-IGF2, OSBPL6, CA3, CD58, TBKBP1, CDKAL1, EMILIN3, FAM131A, SLC25A29, KCNH1, TLN2, PRUNE1, TG, INO80, ATPAF2, SCLT1, HOXC6, EML1, UBAP1, ANKRD11, STARD3, PLXND1, DMGDH, HYKK, PPP1R3A, SLC2A9, CA8, TIGAR, PLA2G4A, PNLDC1, PLEKHA1, APOC1, SMAD6, GGT7
